Gene lists read by software from the paper's tables and supplementary files (Rummagene). Names were converted to human gene symbols, whatever the organism studied; row order is not kept.

Genes (1954): A1BG, ABAT, ABCA1, ABCA2, ABCA3, ABCB6, ABCB9, ABCC10, ABCC2, ABCC5, ABCG1, ABHD14A, ABHD14B, ABHD16A, ABITRAM, ABL2, ABLIM2, ABTB2, ACAD8, ACADVL, ACAP3, ACE, ACO1, ACOX3, ACP6, ACSS1, ACTN2, ACTR3B, ACVR1B, ACVR2B, ACVRL1, ADAM11, ADAM20, ADAM21, ADAMTS2, ADAP1, ADCYAP1R1, ADD3, ADGRB2, ADGRL1, ADIPOR2, ADISSP, ADM5, ADRA2C, AGAP1, AGAP9, AGBL4, AGPAT4, AGTPBP1, AGTRAP, AHI1, AHNAK, AHNAK2, AIP, AK4, AKAP6, AKIRIN1, AKIRIN2, AKR1C1, AKR1C3, AKR7A2, AKT1S1, ALDH1B1, ALDH3A2, ALDH5A1, ALDH9A1, ALG3, ALK, ALKBH7, ALS2, AMER1, AMHR2, AMPD2, ANGEL1, ANK3, ANKRD13B, ANKRD18B, ANKRD27, ANKRD34A, ANKRD36, ANKRD36B, ANKRD36C, ANKRD42, ANKRD46, AP2A1, AP2A2, AP3M2, AP5S1, APBA1, APBB3, APC2, APIP, APLP1, APMAP, APRT, AQP10, ARC, ARF3, ARFGAP3, ARFGEF3, ARHGAP23, ARHGAP26, ARHGAP39, ARHGEF11, ARHGEF28, ARHGEF3, ARHGEF9, ARID3A, ARID3B, ARL15, ARL2, ARL2BP, ARL3, ARL4C, ARL4D, ARL8A, ARMC10, ARMC2, ARMC9, ARMCX1, ARMCX3, ARMCX4, ARMH3, ARNT, ARNT2, ARRB1, ARRB2, ARRDC2, ARRDC4, ARSD, ARVCF, ASB13, ASIC1, ASIC2, ASIC4, ASPDH, ASPHD1, ASPRV1, ATCAY, ATE1, ATF6B, ATG16L2, ATG9A, ATG9B, ATOSB, ATP10D, ATP2B4, ATP5MC1, ATP6AP1, ATP6V0A1, ATP6V0E1, ATP6V0E2, ATP6V1B2, ATP6V1F, ATP8B2, ATP9B, ATRN, ATXN7L3, AVL9, B2M, B3GALT1, B3GALT6, B3GAT3, B4GALT3, B4GALT7, B4GAT1, B9D1, B9D2, BAD, BAIAP2, BBC3, BBS2, BBS4, BBS7, BBS9, BCL2L1, BCL7B, BCL9L, BEX1, BEX4, BHLHE40, BICDL1, BKGD, BLVRB, BMF, BORCS6, BPNT1, BRD10, BRSK2, BSCL2, BTBD10, BTBD2, BTBD8, BTBD9, BTG2, BTN2A1, BTN3A2, BTN3A3, BTRC, BUD23, C11orf24, C11orf68, C12orf76, C14orf132, C14orf39, C19orf38, C19orf73, C1orf216, C2CD2L, C2orf81, C3orf52, C3orf62, C3orf80, C5orf15, C6orf120, CA11, CAB39L, CABLES1, CACNA1B, CACNA1C, CACNA1H, CACNA2D3, CACNB1, CACNB2, CADM3, CAMK2B, CAMKK1, CAMKV, CAMTA2, CAPN10, CAPN15, CAPNS1, CARD14, CARM1, CARMIL3, CASC3, CASD1, CASZ1, CBX4, CBX6, CBX8, CBY1, CC2D1A, CC2D2A, CCDC106, CCDC171, CCDC184, CCDC191, CCDC28B, CCDC32, CCDC33, CCDC40, CCDC57, CCDC6, CCDC61, CCDC74B, CCDC88C, CCDC9B, CCNA1, CCNDBP1, CCR10, CCS, CCSER1, CD164, CD44, CD55, CD8A, CDC14A, CDH18, CDIP1, CDK17, CDK20, CDK5R1, CDK5R2, CDKL2, CDKN1C, CDKN2D, CDON, CDR2L, CDS2, CDV3, CEBPA, CEBPB, CEBPG, CECR2, CELF3, CELF4, CELF5, CELF6, CEP164, CEP83, CERS1, CERS4, CETN2, CFAP251, CFAP263, CFAP36, CGN, CGREF1, CHCHD10, CHD3, CHGB, CHODL, CHPF, CHRNA3, CHRNB2, CHRNB4, CHST2, CHST3, CHST7, CHST8, CIART, CIPC, CITED2, CITED4, CKAP4, CKLF, CKMT1B, CLBA1, CLCN2, CLCN3, CLCN6, CLCN7, CLDN12, CLEC11A, CLIC1, CLIC4, CLIP3, CLN8, CLPP, CLSTN3, CLUH, CNDP2, CNGB1, CNIH2, CNNM1, CNNM2, CNNM4, CNOT12, CNPPD1, CNR1, CNTFR, CNTN2, CNTNAP1, CNTNAP3, COL22A1, COLGALT2, COQ10B, COQ4, COQ8A, COQ8B, CORO2A, COX14, CPEB1, CPLANE2, CPNE7, CPT1A, CPT1C, CREBL2, CREBRF, CREG1, CRIM1, CRIP1, CRIP2, CROT, CRTC1, CRTC2, CRTC3, CRY2, CSRNP1, CSTB, CTC1, CTDSP1, CTIF, CTSK, CTU1, CUBN, CUL7, CUTA, CUX2, CYB561D1, CYFIP2, CYP20A1, CYP2R1, CYP2U1, CYP51A1, CYSTM1, D2HGDH, DAGLA, DBNDD1, DBP, DCAF11, DCAF4, DCP1B, DCTN1, DDAH1, DDN, DDX59, DEAF1, DEDD2, DENND3, DENND6A, DENND6B, DEPTOR, DGAT2, DGCR2, DGKB, DGKE, DGKI, DGKK, DGKQ, DGKZ, DGLUCY, DHDDS, DHODH, DHX34, DLG1, DLG3, DLG4, DLGAP2, DLL3, DMAC1, DMAC2L, DMTN, DMWD, DNAAF19, DNAAF9, DNAH14, DNAH5, DNAI4, DNAJB2, DNAJB4, DNAJC16, DNAJC27, DNAJC6, DNAL4, DNASE2, DNPEP, DNPH1, DOHH, DPAGT1, DPCD, DPH1, DPH2, DPM3, DPP6, DPP7, DPP9, DPY19L2, DRGX, DTNA, DTX3, DUSP1, DUSP10, DUSP14, DUSP18, DUSP22, DUSP26, DUSP3, DUSP8, DUSP9, DVL1, DYNC1H1, DYNC2H1, DYNC2I1, DYNLRB1, DYRK1B, DYRK3, DZANK1, E2F5, ECPAS, EDEM1, EDEM2, EDNRA, EEF1A2, EEF1AKMT3, EEF2KMT, EEIG1, EEIG2, EFCAB13, EFHC1, EFHD2, EFNA3, EFNA5, EFNB3, EGLN2, EHD3, EID2B, EIF1B, ELAPOR1, ELAPOR2, ELL, ELOA, EMC1, EMC10, EMC2, EME2, EML1, EML2, ENDOD1, ENKD1, ENO2, ENO3, ENOX1, ENPP1, ENTPD6, ENTREP3, EP300, EPB41L1, EPN2, ERC1, ERF, ERI3, ERICH1, ERMP1, ERN1, ERO1B, ESYT1, ESYT2, EXD2, EXOG, EXOSC7, EYS, EZH1, F12, FABP3, FADS1, FADS3, FAHD1, FAIM2, FAM131A, FAM135B, FAM161A, FAM161B, FAM162A, FAM171A1, FAM184B, FAM216A, FAM219A, FAM219B, FAM227A, FAM234A, FAM234B, FAM43A, FAM43B, FAM53A, FAM76A, FAM81A, FAN1, FASN, FAT1, FBN1, FBRS, FBXL12, FBXL14, FBXL16, FBXL2, FBXL8, FBXO10, FBXO16, FBXO41, FBXO7, FBXW9, FCHO1, FCRLB, FEM1A, FEM1B, FEZ2, FGF20, FGFBP3, FHIP1B, FHL1, FJX1, FKBP10, FKBP11, FLCN, FLNB, FLYWCH1, FLYWCH2, FMN1, FNBP1, FNDC3A, FNDC3B, FOS, FOXJ2, FOXN2, FOXO4, FREM3, FRS3, FRY, FSD2, FSIP1, FSTL3, FTH1, FTL, FUCA2, FUT4, FYCO1, FYN, FZD5, FZD6, G6PC3, G6PD, GAA, GABBR1, GABRB1, GADD45B, GALC, GALK1, GALK2, GALNS, GALNT16, GAP43, GARNL3, GAS7, GATAD1, GBP2, GCHFR, GCNA, GDF11, GDI1, GDPD1, GFOD1, GFRA2, GGA1, GHDC, GIT1, GJD3, GLB1L2, GLG1, GLYCTK, GNAI2, GNAO1, GNB1, GNB2, GNG3, GNL3L, GNPDA1, GOLGA1, GOLGA4, GOLGA8A, GOLM1, GOPC, GPR135, GPR137, GPR150, GPR153, GPR162, GPR173, GPR176, GPR50, GPR68, GPR83, GPR85, GPRASP3, GRAMD1B, GRAMD4, GREB1L, GRIA2, GRID1, GRIK3, GRIN1, GRINA, GRIP1, GRK2, GRK5, GRN, GRPEL1, GSE1, GSTM4, GTF2H1, GTF3A, GTPBP3, GTPBP6, GYG1, H2AC18, H6PD, HABP4, HACD1, HACD2, HAGHL, HBEGF, HBQ1, HDAC1, HDAC10, HDAC5, HDAC6, HEATR5A, HEATR5B, HEATR6, HEBP1, HECTD3, HELB, HELZ2, HES1, HEXA, HEXIM1, HFM1, HGSNAT, HIGD2A, HINFP, HIPK1, HIVEP2, HMGCS1, HMOX1, HMOX2, HOOK2, HPCAL4, HS1BP3, HS6ST2, HS6ST3, HSD11B1L, HSD11B2, HSF4, HSPA1B, HSPB1, HUWE1, HYAL3, IBA57, ICAM2, ICAM5, IDS, IFNAR1, IFRD2, IFT140, IFT172, IFT57, IGDCC3, IGF2R, IGIP, IGSF9, IGSF9B, IKBKB, IKZF5, IL10RB, IL12RB2, IL13RA1, IL13RA2, IL27RA, ILRUN, ING5, INSIG1, INSR, INSYN1, INTS10, INTU, IPO13, IPO4, IQCE, IRS1, ITGA3, ITGA6, ITPKC, JAG2, JAK3, JAM3, JOSD2, JPH4, JUN, JUNB, JUND, KAT2A, KATNAL1, KATNB1, KATNIP, KAZN, KBTBD6, KBTBD8, KCNA3, KCNC4, KCNH1, KCNH2, KCNH3, KCNH4, KCNH5, KCNJ14, KCNJ9, KCNK10, KCNK3, KCNQ2, KCTD16, KCTD17, KCTD7, KDM1B, KDM5A, KDM6B, KHNYN, KIAA0319L, KIAA0513, KIAA0930, KIAA1671, KICS2, KIF13A, KIF13B, KIF1A, KIF26A, KIF27, KIF3A, KIF3B, KIF5A, KIF9, KIFAP3, KIFC2, KIFC3, KIRREL2, KLC2, KLF11, KLF13, KLF16, KLF5, KLF6, KLF9, KLHDC8B, KLHL18, KLHL2, KLHL26, KLHL29, KLHL31, KLHL35, KLHL36, KLHL42, KMT2D, KNDC1, KREMEN2, KRT19, KSR1, KTI12, L1CAM, L3MBTL1, LACTB, LAMC1, LAMTOR4, LANCL2, LARP1B, LASP1NB, LCA5, LCOR, LDHAL6A, LDLR, LENG8, LGALS3BP, LGMN, LIN7A, LIN7B, LIPA, LMAN2L, LMF1, LMLN, LMNA, LMO4, LMTK3, LNX2, LOC728392, LONRF1, LONRF2, LPCAT1, LPCAT3, LPCAT4, LRATD1, LRATD2, LRIG2, LRP11, LRPAP1, LRRC23, LRRC27, LRRC37A3, LRRC4B, LRRC73, LRRN2, LRSAM1, LTBP4, LYRM1, LYSMD2, M6PR, MACIR, MACROD1, MADD, MAFB, MAFG, MAFK, MAGED2, MAGI2, MAK16, MAN1A2, MAN1B1, MAN2A2, MAN2B2, MAN2C1, MAOA, MAP1A, MAP2K1, MAP3K5, MAP4, MAP6, MAPK10, MAPK12, MAPK15, MAPK3, MAPK8IP1, MAPKAPK3, MAPKBP1, MAPRE2, MAPRE3, MAPT, MARVELD1, MAU2, MAVS, MB21D2, MBLAC2, MBOAT7, MC1R, MCAM, MCF2L, MCF2L2, MCFD2, MCRIP1, MCRIP2, MDN1, MED12L, MED16, MED25, MED28, MED29, MED8, MEF2D, MEIS3, MEMO1, MEN1, MESP1, MEST, METRN, METTL16, METTL22, METTL26, MFHAS1, MFSD12, MFSD8, MGAT2, MICAL3, MICOS13, MICU3, MIDEAS, MIER1, MIER2, MIGA1, MINDY4, MINK1, MISO1, MITD1, MIX23, MKNK2, MLF1, MLLT6, MMP15, MMP17, MMP24, MNT, MOAP1, MOB1A, MOB3A, MOGS, MOK, MON1A, MON1B, MORN1, MORN4, MOSMO, MOV10, MPP2, MPP3, MRM1, MRPL17, MRPS18B, MSL1, MSMO1, MSX1, MSX2, MT1G, MT2A, MTCL1, MTFR1L, MTLN, MTMR11, MTSS2, MTUS2, MVB12B, MYADM, MYCL, MYDGF, MYG1, MYO18A, MYO9A, MYPOP, MYRF, MYRIP, MYT1, MZF1, NAAA, NACAD, NACC1, NADSYN1, NAGA, NAGLU, NAMPT, NANP, NAP1L3, NAPEPLD, NAT14, NBEAL2, NCDN, NCEH1, NCOR2, NCR3LG1, NDEL1, NDRG1, NDRG4, NDST2, NDUFA5, NDUFV3, NECTIN2, NEDD4, NEDD4L, NEIL2, NEK3, NEK7, NELFA, NEU1, NEU3, NEURL4, NFASC, NFATC4, NFE2L1, NFKBIE, NHLRC4, NIM1K, NIPAL3, NIT2, NKD2, NME3, NME5, NMI, NOD1, NOL4L, NOPCHAP1, NOTUM, NPC2, NPDC1, NPHP1, NPPC, NPR1, NPTN, NPTX1, NPTXR, NQO1, NR1H2, NR3C1, NR4A1, NRBP1, NRBP2, NRP1, NRP2, NRROS, NRXN2, NSMAF, NT5DC3, NUAK1, NUDT11, NUDT14, NUDT18, NUDT19, NUDT4, NXPE3, NXPH1, NYAP1, OAF, OBSCN, ODAD4, ODC1, OGG1, OLFM1, OPRL1, OPTN, ORAI2, ORAI3, OSBPL7, OSCP1, OSGIN1, OTUB2, OTUD1, OXSM, P2RX5, P3H4, P4HA2, P4HTM, PACC1, PAG1, PAK5, PALD1, PALMD, PAN3, PAPOLB, PAQR7, PARM1, PARP12, PARP6, PARS2, PBX2, PBXIP1, PCBD2, PCDH1, PCDH10, PCDH17, PCDH9, PCDHB11, PCDHB13, PCDHB6, PCLO, PCNX1, PCOLCE2, PCSK1, PCSK1N, PCYOX1, PCYOX1L, PCYT1A, PDCD2L, PDE2A, PDE4C, PDE4DIP, PDE6B, PDIA2, PDLIM3, PDLIM7, PDPK1, PDXK, PEG10, PEG3, PELI2, PER1, PER2, PES1, PEX11B, PEX5, PEX5L, PFDN6, PFKFB2, PFKFB3, PFKP, PGAP3, PGAP4, PGM2L1, PGRMC2, PHACTR3, PHF1, PHF12, PHF23, PHF8, PHKA1, PHLDB1, PHLDB3, PHPT1, PI4KB, PIAS3, PICK1, PIEZO1, PIGM, PIGZ, PIK3CB, PIK3IP1, PIM2, PIM3, PIP4K2B, PISD, PITPNM1, PITRM1, PKD1, PKIG, PKN1, PKP2, PLA2G4C, PLA2G6, PLAGL2, PLBD2, PLCB2, PLCH2, PLD3, PLD6, PLEC, PLEKHA7, PLEKHG4, PLEKHM3, PLK3, PLLP, PLOD1, PLPP6, PLPPR2, PLPPR5, PLTP, PLXNA1, PLXNA2, PLXNC1, PMP22, PNMA1, PNMA2, PNMA3, PNMA6A, PNMA8A, PNMA8B, PNPLA6, PNPLA7, POFUT3, POLG2, POLI, POLR1C, POLR3A, POLR3D, POLR3E, POLRMT, POM121, POMGNT2, POMK, POMT2, PORCN, POU3F2, PPARGC1B, PPEF1, PPFIA3, PPIL6, PPM1A, PPM1L, PPOX, PPP1R11, PPP1R15A, PPP1R21, PPP1R3E, PPP1R9A, PPP2R3A, PPP2R5A, PPP4R3B, PPP6R1, PPT1, PPT2, PRAF2, PREPL, PRKACB, PRKAG2, PRKAR2A, PRKCZ, PRLHR, PRMT2IP, PRNP, PROCR, PROK2, PROS1, PRPH, PRR13, PRR14, PRR14L, PRR7, PRRC2B, PRRT2, PRRT3, PRUNE2, PSAP, PSD, PSENEN, PSMB10, PSMD8, PSTK, PTBP3, PTCH1, PTCHD1, PTGER2, PTPN13, PTPN3, PTPRF, PTPRH, PTPRM, PTPRN, PTPRS, PUDP, PUS1, PVR, PWWP2B, PYGB, QDPR, QSOX1, QSOX2, QTGAL, RAB11FIP1, RAB11FIP4, RAB11FIP5, RAB29, RAB31, RAB33A, RAB36, RAB3A, RAB3D, RAB40C, RABAC1, RABEPK, RABGAP1, RABGGTA, RABIF, RADIL, RAI2, RAP1GAP, RAP1GAP2, RAPGEF1, RAPGEF2, RAPGEF4, RARA, RASA1, RASA3, RASA4, RASD1, RASEF, RASSF5, RBCK1, RBL2, RBM20, RCAN3, REEP2, RENBP, REX1BD, RFK, RFNG, RFX1, RFX2, RGS10, RGS4, RGS9BP, RHBDD2, RHBDF2, RHOB, RHOBTB1, RHOBTB2, RHOC, RHOQ, RHPN2, RIIAD1, RILPL2, RIMKLA, RIN2, RINL, RIOX2, RIPPLY2, RITA1, RMDN3, RNASET2, RND2, RNF11, RNF112, RNF139, RNF144A, RNF145, RNF149, RNF181, RNF182, RNF187, RNF19A, RNF19B, RNF207, RNF213, RNF215, RNF220, RNF41, RNF5, RNF7, RNH1, RPIA, RPP25L, RPS6KA2, RPS6KA4, RPS6KL1, RRAS2, RRP12, RRP9, RSAD1, RSPRY1, RSRP1, RSU1, RTL6, RUFY3, RUNDC1, RUSC2, RUSF1, RYR1, S100A10, S100A4, S1PR1, S1PR2, SALL2, SAMD10, SAMD11, SAMD15, SAMD8, SAMHD1, SBNO2, SCAMP2, SCAMP5, SCCPDH, SCG5, SCML1, SCN2A, SCN3A, SCN3B, SCN9A, SCRN2, SCUBE3, SDC3, SDC4, SECISBP2, SEL1L, SEL1L3, SEMA3D, SEMA4B, SEMA4C, SEMA6D, SERINC3, SERP2, SERPINE2, SERTAD1, SERTAD3, SESN2, SETBP1, SEZ6L, SFI1, SGCE, SGF29, SGMS1, SGSH, SGSM1, SGSM2, SH2B1, SH2D3C, SH2D5, SH3BP4, SH3GLB2, SH3KBP1, SH3YL1, SHANK1, SHANK2, SHANK3, SHB, SHC1, SHC2, SHISA5, SHROOM3, SHROOM4, SIDT2, SIK3, SIL1, SIPA1L1, SIPA1L2, SIRAL2, SIRPA, SIRT5, SIX2, SLC10A3, SLC10A5, SLC12A7, SLC12A9, SLC17A5, SLC1A3, SLC22A23, SLC22A5, SLC25A12, SLC25A14, SLC25A22, SLC25A23, SLC25A25, SLC25A26, SLC25A37, SLC25A43, SLC25A44, SLC26A1, SLC26A11, SLC27A1, SLC27A2, SLC27A5, SLC29A2, SLC29A3, SLC2A3, SLC31A1, SLC33A2, SLC35A2, SLC35B4, SLC35D1, SLC35D2, SLC35E1, SLC35E4, SLC35F2, SLC35F5, SLC35G2, SLC35H1, SLC37A1, SLC39A11, SLC39A4, SLC3A2, SLC41A2, SLC41A3, SLC43A1, SLC4A2, SLC50A1, SLC52A2, SLC5A3, SLC5A6, SLC60A2, SLC66A1, SLC6A17, SLC6A2, SLC71A1, SLC75A1, SLC7A1, SLC7A11, SLC7A5, SLC8A2, SLC9A7, SLC9B2, SLIT1, SLITRK5, SMAD6, SMARCAL1, SMARCD2, SMG6, SMIM13, SMIM29, SMIM45, SMKR1, SMYD3, SNAPC2, SNCA, SNCB, SNCG, SNRNP27, SNX12, SNX15, SNX16, SNX27, SORBS2, SOX12, SOX8, SPACA6, SPAG1, SPAG7, SPATA2, SPATA24, SPATA2L, SPATA31G1, SPATA6, SPATC1L, SPATS1, SPEG, SPEN, SPG21, SPHK1, SPIRE1, SPOCK1, SPRED3, SPRYD3, SPRYD4, SQSTM1, SRCIN1, SRF, SRGAP3, SRI, SRSF8, SS18L1, SSBP2, SSBP4, SSH1, SST, SSTR2, ST3GAL5, ST6GAL1, ST6GALNAC4, ST6GALNAC5, ST6GALNAC6, STARD13, STAT3, STC2, STEAP3, STK11IP, STK33, STK36, STMN4, STOM, STOX1, STX1A, STX2, STX3, STX4, STXBP3, SUCO, SULF2, SUMF1, SUMF2, SUPT3H, SUSD1, SUSD6, SV2C, SVBP, SVOP, SYBU, SYMPK, SYNE1, SYNGAP1, SYNGR2, SYNGR3, SYNM, SYP, SYS1, SYT11, SYT3, SYT4, SYT5, SYTL4, TACC2, TACR1, TAF1, TAF4B, TAFA3, TAFA5, TAGLN2, TANC2, TANGO6, TAOK2, TAOK3, TAPBP, TARBP2, TARS3, TAS2R10, TBC1D2, TBC1D25, TBC1D30, TBC1D32, TBC1D9, TBCB, TBCC, TBKBP1, TBL1X, TBX18, TBX2, TCP11L1, TCP11L2, TCTA, TCTN2, TDRP, TECPR2, TEKT2, TENT4B, TERF2IP, TEX264, TFE3, TGFBR3, TGOLN2, THBS2, THBS3, THG1L, THRA, THYN1, TIGD5, TIMCC, TIMM17B, TIMP1, TIPARP, TK2, TKT, TLCD3A, TLCD3B, TLCD5, TLE3, TLE6, TLN1, TM9SF1, TM9SF4, TMBIM6, TMC6, TMED3, TMEM101, TMEM109, TMEM130, TMEM132A, TMEM134, TMEM145, TMEM150A, TMEM151A, TMEM161A, TMEM164, TMEM167B, TMEM17, TMEM170A, TMEM178B, TMEM184B, TMEM185A, TMEM185B, TMEM205, TMEM219, TMEM231, TMEM250, TMEM254, TMEM255A, TMEM265, TMEM267, TMEM268, TMEM38A, TMEM43, TMEM67, TMEM74B, TMEM8B, TMEM94, TMPRSS11D, TMTC1, TMUB1, TNFAIP2, TNFRSF12A, TNFRSF19, TNIP2, TNK2, TNRC6A, TNRC6C, TOB2, TOGARAM1, TOLLIP, TOM1L2, TOMM34, TOP1MT, TOR1AIP1, TOR2A, TOX, TP53INP2, TP53RK, TPBG, TPPP, TPPP3, TPRG1L, TRAM2, TRAP1, TRAPPC1, TRAPPC6A, TRAPPC9, TRERF1, TRIB3, TRIL, TRIM14, TRIM16, TRIM41, TRIM46, TRIM54, TRIM56, TRIM58, TRIM65, TRIT1, TRMT44, TRPM4, TSC22D3, TSEN2, TSHZ2, TSHZ3, TSLIG3C, TSNARE1, TSPAN17, TSPAN2, TSPAN9, TSPOAP1, TSPYL2, TSPYL4, TTBK1, TTC23, TTC5, TTC9B, TTC9C, TTLL11, TTLL3, TTYH2, TUBB2A, TUFT1, TUSC2, TUT1, TXNDC11, TXNDC5, TYSND1, TYW2, UAP1, UAP1L1, UBALD1, UBE2E2, UBE2O, UBE2Q1, UBE3D, UBL3, UBXN10, UBXN11, UBXN6, UBXN8, UFC1, UFM1, UFSP2, UHMK1, ULK3, ULK4, UNC13A, UNC50, UNC5A, UNKL, UQCC5, UQCC6, URI1, USP24, USP27X, USP32, UVRAG, UVSSA, UXS1, VAMP2, VAPA, VASP, VAT1, VAT1L, VGF, VGLL4, VILL, VMA22, VPS13C, VPS33B, VPS37C, VSTM2L, WBP2, WDFY2, WDR13, WDR17, WDR19, WDR31, WDR54, WDR59, WIPF2, WNK1, WRNIP1, XK, XKR7, XYLT1, YBEY, YDJC, YWHAH, ZBED4, ZBTB20, ZBTB22, ZBTB3, ZBTB5, ZBTB7B, ZC3H7B, ZC3H8, ZCCHC3, ZDBF2, ZDHHC11, ZDHHC2, ZDHHC20, ZDHHC8, ZER1, ZFP2, ZFP28, ZFP36, ZFPM1, ZFYVE26, ZFYVE28, ZFYVE9, ZHX2, ZHX3, ZKSCAN2, ZMYM3, ZNF114, ZNF121, ZNF132, ZNF134, ZNF14, ZNF157, ZNF160, ZNF165, ZNF174, ZNF181, ZNF19, ZNF213, ZNF223, ZNF23, ZNF233, ZNF239, ZNF25, ZNF256, ZNF264, ZNF275, ZNF276, ZNF285, ZNF317, ZNF319, ZNF32, ZNF324, ZNF329, ZNF34, ZNF37A, ZNF395, ZNF398, ZNF414, ZNF416, ZNF418, ZNF428, ZNF436, ZNF454, ZNF460, ZNF483, ZNF484, ZNF485, ZNF497, ZNF512B, ZNF514, ZNF517, ZNF524, ZNF529, ZNF543, ZNF547, ZNF549, ZNF550, ZNF574, ZNF579, ZNF580, ZNF584, ZNF592, ZNF593, ZNF597, ZNF607, ZNF614, ZNF616, ZNF628, ZNF697, ZNF708, ZNF717, ZNF768, ZNF780B, ZNF783, ZNF787, ZNF835, ZNF846, ZNF862, ZNF883, ZNF891, ZNHIT2, ZNRF3, ZPR1, ZRSR2, ZSCAN18, ZSCAN22, ZSWIM5, ZXDA, ZXDB, ZXDC
Column: 41398_2025_3709_MOESM3_ESM.xlsx-miR-137_up-Table_S2_Identification_of_differentially_expressed_genes_regulated_by_miR-137_in_BE_2_-M17_cells

Genes (141): ARNT2, ASCL1, BHLHE22, BHLHE40, CEBPA, CEBPB, CEBPG, CLOCK, CREB1, CUX2, DBP, DRGX, E2F1, E2F2, E2F3, E2F7, ERF, ESRRA, ETS1, ETV1, ETV4, ETV5, ETV6, FOS, FOXN3, FOXO4, GATA2, HAND2, HES1, HIF1A, HINFP, HOXC8, HOXD4, HSF4, JUN, JUNB, JUND, KLF11, KLF12, KLF13, KLF16, KLF5, KLF6, KLF9, MAFF, MAFG, MAFK, MEF2D, MEIS2, MEIS3, MITF, MNT, MSX1, MSX2, MYB, MYBL2, MZF1, NEUROD1, NFATC4, NFIA, NFIB, NFYB, NFYC, NKX3-1, NR1D2, NR2F1, NR3C1, NR4A1, NR4A2, NRF1, PAX5, PBX2, PLAGL2, POU3F2, PRDM1, PROX1, PRRX2, RARA, RBPJ, REL, REST, RFX1, RFX2, RFX7, RORA, RORB, SATB1, SIX2, SMAD5, SNAI1, SNAI2, SOX12, SOX4, SOX8, SP1, SRF, STAT3, TBX18, TBX2, TBX3, TCF12, TCF3, TCF4, TCF7, TCFL5, TEAD2, TFAP2B, TFE3, THRA, TLX2, TWIST1, USF2, ZBTB14, ZBTB18, ZBTB33, ZBTB7B, ZBTB7C, ZEB1, ZNF136, ZNF140, ZNF143, ZNF148, ZNF189, ZNF317, ZNF324, ZNF331, ZNF354C, ZNF416, ZNF418, ZNF449, ZNF454, ZNF460, ZNF530, ZNF549, ZNF574, ZNF652, ZNF682, ZNF708, ZNF768, ZNF85, ZNF93
Column: 41398_2025_3709_MOESM4_ESM.xlsx-Sheet1-Table_S3_Identification_of_transcription_factors_regulated_by_miR-137_in_BE_2_-M17_cells

Genes (52): BHLHE40, CEBPB, CEBPG, CLOCK, DBP, E2F1, ESRRA, ETS1, ETV1, ETV4, ETV5, ETV6, GATA2, HIF1A, HINFP, HSF4, KLF11, KLF13, KLF5, MAFF, MAFK, MEIS2, MEIS3, MNT, MZF1, NEUROD1, NFATC4, NFYB, NR2F1, NR3C1, NR4A1, NR4A2, PLAGL2, PRDM1, RFX2, RORA, SATB1, SNAI1, SOX4, STAT3, TBX18, TBX2, TEAD2, TLX2, ZBTB14, ZBTB33, ZNF189, ZNF317, ZNF331, ZNF449, ZNF454, ZNF652
Column: 41398_2025_3709_MOESM5_ESM.xlsx-Sheet1-Table_S4_Common_transcription_factors_affected_in_frontal_cortex_of_SCZ_and_regulated_by_miR-137_in_BE_2_-M17_cells; 41398_2025_3709_MOESM5_ESM.xlsx-Sheet1-Unnamed_7

Paper: PMC12627607 (part 2 of 2)
